Paper: PMC7293327
Gene lists read by software from the paper's tables and supplementary files (Rummagene). Names were converted to human gene symbols, whatever the organism studied; row order is not kept.

Column: 41368_2020_Article_86.nxml--Gene_name; 41368_2020_86_MOESM1_ESM.doc-0-Gene_name
Caption: of oral diseases. Studies of various Cxs in oral tissues are categorized in Table **1**  The reports on connexins that we can currently collectMouseGJB2GJB1GJA5GJA1GJA7
Genes (5): GJA1, GJA5, GJB1, GJB2, GJC1
